Gene lists read by software from the paper's tables and supplementary files (Rummagene). Names were converted to human gene symbols, whatever the organism studied; row order is not kept.

Genes (20): PRKAA1 CNOT6 UBR5 YAP1 MKI67 TGFBR3 ADAM10 ASPM TOP2A LRP6 BCLAF1 XPO1 RORA DEK DLG1 CENPF HEATR1 ANKRD17 CCAR1 ITGAV
Column: 12964_2022_820_MOESM2_ESM.docx-0-qPCR_primers
Caption: level from the obtained cDNA. The primers for detecting are listed in Additional file **1**  Additional file 1: Materials and methods for supplementary data and supplementary Tables (Table S1–S3)

Genes (13): FASTKD2 FASTKD3 PKN2 CCNT2 ROCK2 MAP3K20 EIF2AK2 UHMK1 CPNE3 PRP4K SMG1 HSP90AA1 PRKDC
Column: 12964_2022_820_MOESM2_ESM.docx-2-Gene_symbol
Caption: level from the obtained cDNA. The primers for detecting are listed in Additional file **1**  Additional file 1: Materials and methods for supplementary data and supplementary Tables (Table S1–S3)

Paper: PMC8841122
